Paper: PMC7352060
Gene lists read by software from the paper's tables and supplementary files (Rummagene). Names were converted to human gene symbols, whatever the organism studied; row order is not kept.

Column: mmc4.xlsx-Q-PCR_analysis-Q-PCR_PRIMERS
Caption: selected informative variants was performed in the remaining individuals. Primer sequences are provided in **Table S3**  Table S3. Sequences of Primers Used in This Study
Genes (9): OPN1LW, CRX, PDE6C, PDE6H, RPE65, GUSB, OPN1SW, RCVRN, ABCA4
